Source: Rummagene, which extracts columns of genes from supplementary tables. Genes are given as human symbols even where the study used another organism, and not in the table's order.

Genes (59): CSMD3 USP24 PIKFYVE GNAQ KNTC1 ITGA11 CDKN2C NF2 KDM5C CCNG1 TOPBP1 IKZF3 TNKS2 AKAP4 DNAH8 STAG3 SETD2 KDM6A UBP1 TRIP11 N4BP2 COL14A1 ITSN2 DDB2 SOCS4 ATM DDX27 VHL SEPTIN6 RAD54B RNF123 DDX23 NBN MDH1 IER2 PINX1 KMT2A GNG11 PMS1 RECQL5 PHF14 PPP2R1A DGKQ POLN FMO4 MGA WRN PTPRJ TOP3B ITPR2 RABGAP1 XRCC5 UBR4 HIF1A FANCC GNAZ KDM3B RABGAP1L ADAMTS18
Column: NIHMS28099-supplement-6.xls-Sheet1-Gene_Name
Caption: those with at least one truncating mutation and/or identified as being of particular interest (**Supplementary Table 5**)

Genes (390): PHF14 DDB2 UAP1 PROM1 KDM3B ASB3 GEMIN4 DAB2 AVEN DUSP22 ABRAXAS1 MED14 LRGUK MMP3 ALDH7A1 GLI3 PREX2 LMNB1 KALRN XPO5 AFDN NF1 TRIP11 LDLRAD4 PPM1B NFKBIB TRIM56 HSPA1L CDC25A ATM SEMA4B MDC1 PINX1 NLRP5 RHCG PDZRN4 TRPA1 DHX8 BIRC5 MTM1 ALDH3B2 HSPA13 GRIN2A ASB8 MCF2L XRCC5 ENO1 AHR MYH9 ADAMTS12 RNF123 SIRPD ATL2 UBR5 TMEM74 CCNG1 ITPR1 ZRANB1 PTPRF USP26 TRPS1 PTPN13 PML CUL3 ZNF384 BRAF SPHK1 GNG11 NUP88 NLRP8 RNF139 PPP1R3G HUWE1 FBXL15 MTOR MAGI1 NBN ASB16 PLEKHA5 PIK3C2B DDX24 TASOR MMP16 PFKM XPO4 DNAJC16 TRIM29 EPS15 PER1 DHX16 SCRIB CCR3 KDM5C WBP4 CNKSR1 ORAI2 FBXO43 BRCA2 VCPIP1 WRN PAX1 TAF2 PTBP1 RAD54B TOPBP1 ADAM18 NLRP10 DDX21 KNTC1 SMG6 SEMA3B RAG1 NR1D2 CTNND1 TOP3B TNKS2 RBAK ANAPC5 CTSZ PC VTN ITGA11 GRIPAP1 MYBL2 ENPP2 NFYC E2F7 CHTF18 MGA ADAM32 UMPS OCRL TNFRSF19 LRP6 HECW2 ERCC3 GHR SMG1 STAT2 RGS7 DHX35 PPP1R10 DDX20 ELP1 CASP3 PIKFYVE PLEKHA1 FGD5 ZNF189 NME2 NCAPD3 STAG3 TNKS DDX19B PDHX UBR4 N4BP2 NAV3 NIPBL ITPR3 SPIB RNF20 SNRPA1 GNAZ VAPB PIP5KL1 CAD ADSS2 SGMS1 HERC6 NF2 KLK3 AHI1 YWHAB ESPL1 DDX27 NCAPD2 UBP1 CCNF PTPN18 PCGF6 PIK3R2 ARHGAP20 COPS4 GPLD1 FMO4 CTNNA1 ASH1L TNPO1 FBXL12 CERKL EEF1D PI4KA POLK BABAM2 VAV1 TRIM63 DNAJC18 AFF4 CCN4 DGKI RNF144A TOX NIN ITGAV NRXN2 AKAP4 COL14A1 RICTOR FRS2 IER2 SBNO1 PPP2R2C SMYD4 ARHGEF11 KCNV1 BUB1 NCOR1 ZMYM4 CCND2 FANCC CADM2 TPO BIRC7 RECQL5 CASP9 VHL MAFG SCARB1 ANKRD60 PLCB2 SERPINB10 KMT2A GDF11 IRS2 BCOR PPP1R16B TNFRSF14 APC HUS1 ERF TRIO ICAM3 PTPN22 CSMD3 CDC5L PTPRU ADH6 PTPN14 SPSB2 PPM1F PTPRZ1 USP54 CCNH PGM1 SMARCA4 CARD11 ADAMTS13 DNAJC2 FOXA2 BUB1B COG6 ARID1A PLEKHA3 RAPGEF4 NINJ1 DKK1 ADAM7 CHD9 NOTCH2 TRIM67 DEK KMT5B ITGA10 H2BC1 PTPRC NLRP4 ARNT FBXO21 VPS13B SOCS4 TFDP2 PPARGC1A NUP98 GNAQ HSCB DOCK1 KIF16B FCRL4 PMS1 USP53 PPP2R1A IKZF3 CARD10 SNX2 LNX2 SERPINA11 CHST12 LAMC1 ITSN2 PTPRJ FBXO28 NUP188 PAFAH1B2 SMC6 PNKP USP36 PPP2R2A DLC1 PRKAG1 ADAM22 MMP2 SEPTIN6 ADAMTSL3 SNX13 KDM6A TRIP4 ZNF423 ADAMTS18 RIF1 IGF2BP1 BDKRB2 POLI NCAPG2 TRIM32 URI1 RABGAP1 CUL7 XRCC6 ATRX TLK2 DNAH8 BRINP3 PTEN ZNF675 ITPR2 PTPN11 SETD1B RACGAP1 TP53 BTG2 ADAMTS20 EIF3E VWA8 AKNA CDKN2A UBA5 TOP1 UBE4A ARFGEF1 DGKK TNFRSF13B DDX23 CLSPN USP28 ESRRG NCOA4 SETD2 NODAL NSD1 PTPRK MEX3B PIGS AKAP3 PPARG RNF146 CDKN2C AKAP13 MDH1 USP24 DGKQ SMAD4 TP53BP1 MED1 ITGAM IPO4 PRKAG2 POLN XPO7 HIF1A PALB2 STAU1 POU2AF1 HACD2 INPP4A PPFIBP1 TRIM4 IGBP1 MMP10 RAB8B
Column: NIHMS28099-supplement-4.xls-Sheet1-Gene
Caption: 515 somatic base substitutions and small insertions/deletions were identified in the initial study (**Supplementary Table 3**)

Genes (31): KMT2A NF2 RNF123 HIF1A KDM6A USP24 RECQL5 DDX23 TNKS2 VHL PTPRJ WRN RAD54B N4BP2 ITGA11 MGA ADAMTS18 KDM5C KNTC1 RABGAP1L CSMD3 NBN POLN UBR4 KDM3B ITPR2 DDB2 ITSN2 ATM COL14A1 SETD2
Column: NIHMS28099-supplement-7.xls-Renal4000Followup_context-Gene
Caption: 5 were sequenced in a follow-up series of 311 primary RCC samples comprised of 24**6**

Genes (9): KDM6A SETD2 NF2 KDM5C PMS1 UBR4 WRN NBN HIF1A
Column: NIHMS28099-supplement-9.xls-Sheet3-Gene; ukmss-28099.nxml--Gene
Caption: (3%) had truncating mutations in JARID1C, which encodes a histone H3K4 demethylase11 (Table 2​,​ **Supplementary Table 8**)

Genes (540): FAM234B ZNF385C PRSS55 CDC42SE1 SPATA31H1 TCEA2 CST9 CMC1 LRBA UBA52 TMEM117 MAN1C1 BTBD1 GALNT8 SPPL2C BLCAP AVPR1A DRC7 GJD4 TSPO2 THOC7 IL36RN SUN5 TEX2 IFI27L2 ZNF347 EVI5 NFRKB BLOC1S2 TRMT6 IBTK CIMAP1A TREX1 LRIF1 MFSD12 SDHC API5 IFNA1 LY6G5C CXXC4 ZNF382 DUSP22 CEP104 LATS1 PPFIBP1 EIF2B2 SLC6A7 ZNF415 FLRT3 RRBP1 DCHS2 PHEX MTCL3 CLDN6 RAB28 ZMYND8 KSR1 ZNF33A RPP25L ZNF57 TTL GNA12 EYA4 ENAH CFAP74 KLHL11 TMEM69 NABP1 ABHD3 UTS2R TNIP2 NRM WDR43 NT5C2 GABRB1 RHO NDUFAF7 LIMS1 IQCF2 HERC4 H4C5 UBP1 GOLGA2 OR10C1 MTCP1 HIVEP1 PCDHA2 ZNF544 OLA1 UBE3A SLFN5 ZNF704 BIRC6 ASB6 CLVS2 MYOZ3 LBX1 AMY2B MRPL1 ABHD4 PGLYRP1 LRRC36 GATAD2B MS4A12 MRPS12 PHGDH CRYBA1 APOB CYP3A5 PAX7 ANKUB1 CCDC88C MYT1 WDR73 GFI1B APEX1 H2BC12 SLC9A6 ARHGDIG GLT1D1 MT1X ZNF135 ZFP69 MGAT5 THTPA DLX1 SMARCA4 YPEL4 NRSN1 SMIM21 TTPAL TNC MT1G SERAC1 NUDT19 GRIN1 TAX1BP1 RBM17 PNMT IL36R TCEAL3 HACL2 KISS1 EXOC3 PIGK ZNF267 HES5 LCOR MUC1 TAAR9 CMTM6 APBA1 PRR30 ZMYND12 TENM1 NEXN KHDC4 KCNK7 CACNA2D1 GAS2L3 PDHX AGTPBP1 ABI1 EIF1B FOXB1 ZSCAN10 NUDT17 CYLD NT5C3B MIP GIT2 ASB10 ZNF740 KIAA1191 DYRK3 PPA1 TES EAF1 GRSF1 PSMG1 UXS1 ZNF721 GPR21 CPSF3 PPP1R17 CEACAM19 GDNF PADI4 KDM5C ELOVL6 TSLIG3B FOXC1 THRAP3 BARHL1 YIPF2 PTPRA CASP10 MBD1 GPR82 ABAT RIF1 NUDT4 RWDD3 SOX30 YWHAB DHX29 WIPI1 POU2AF2 SOX6 CTNNA3 YWHAG AQP4 FAM24A LIN7A HTR6 RGR GABARAPL1 H4C7 NPAS3 EXOSC5 CEP15 URM1 PFN2 ZUP1 AZI2 SETD2 FAM221A AWAT1 PCSK9 ZNF605 SNX24 TBX20 PGBD5 ZSCAN32 DSG3 RPS6 SGK3 PLEKHH3 PUS10 CRHR1 PRR14 ALDH1A3 RLBP1 PHF6 SIRT2 KCNB2 CFAP46 SPEM1 POLR3B ALMS1 GLRX2 TSLIG3A CHRNA4 CLU UBE2D1 FAHD2A HAUS7 ZNF354C MUC4 ATOH8 TEX15 OXT PRSS12 H1-6 CNGB1 CCPG1 VWA3B PPT2 SNCB SHTN1 PPY AK7 SMYD1 FKBPL GAB4 PCDHGA1 DLK2 RPS6KA6 GRM5 ENHO SMAD6 NEDD4L APP KIAA0232 PLEKHG4 CA5A BOK ATP13A4 MAN2B2 TTLL7 COL16A1 RHBDL3 ZBED8L C20orf144 CMPK1 USP4 GPT2 EEIG1 RHOQ COQ6 H3C2 TACR3 HK2 P3H2 COQ2 PSORS1C1 ACP4 MT2A NOL3 PSG3 TSNAX ABO HIRIP3 CHUK SMAP1 H2AC8 MT1F LRRC3 PTP4A2 HRCT1 SCAI GYPA GPBP1 CCDC42 DMRT1 C6orf52 CBY2 FEM1C NMNAT2 DMRTB1 ACSL3 EPS15 KLF8 ZNF304 HPRT1 OXA1L SLC5A8 VWCE THYN1 ACTL7A DRC1 PPP1CB UCN3 DNAL1 OR2B6 HIGD1A SFT2D3 TRIM42 ZNF366 NEUROG3 PAQR7 SOAT1 PMS1 AMBRA1 CEBPB RAX RAB20 TIMM23 COP1 FGFBP1 CEP126 SLC32A1 PAQR3 DAND5 B9D2 TSLIG3C AVPR1B ZNF256 TMEM31 ZNF396 MAP4 CDK9 HEPACAM KCNJ3 CNOT6 SCGB2A2 H3C8 SUSD1 CACNG4 SFTPC BTAF1 PPIP5K1 PIP4K2B TESMIN SVIP CCDC127 ZNF23 PRKCE TSPAN17 FGF14 SPMIP6 EDIL3 H2BC9 VPS45 KCMF1 ZFYVE9 GARIN3 H1-3 PGC DCT MAP4K3 PDE1C AFF1 AGXT SMAD9 GUF1 PCDHGC3 RASGRP1 LRRC57 PIP4K2A PIP5K1A GNAL NCAPH2 SLC30A9 BMPR1B SEC24A MASP1 MAGIX GABRA3 FBXW7 TGM3 DUSP8 GTF2IRD1 OR10H2 FOXP2 LY75 DYRK4 CSH2 ADAM29 WNT6 SSU72 NEFM SSTR1 GPR37L1 CRB3 BCL7A RDH14 NOXRED1 TLCD3A TRAF3IP2 VPS13D OLIG3 SSB DLGAP1 ATP8B3 PRPH SOX15 MTERF3 RANBP2 ATP6V0E2 PRB4 ANK1 WTAP B4GALT7 PTGER3 MT4 MAD2L1BP METTL26 LHX8 CALCB ZNF426 DNAAF8 PYY ZNF771 NEU3 NCOA6 BDNF SLC8A3 MT3 ABT1 EDA2R FBXL17 LMAN1L EDA SERPINA2 SLC45A3 PSMD7 H4C4 ZNF451 TULP4 POC1B MCF2L SCD5 TRAF5 ADCY10 ADAMTS15 BRCC3 VWA7 RNF151 IL5RA COX18 KLK4 TCL1B BCL11A KCNK4 OTUD6B NPM2 NKX1-1 DAZAP1 DAOA PDE12 R3HDM2 MIER1 MKS1 ZNF217 MIXL1 CLPX FAM9C MCUB H2AC17 LDAF1 RARG TBXT SAMD15 WASHC4 ADGRV1 MT1M LAMB4 DCST1 UBA3 USP47 ATP6V0E1 PRDM13 CAV3 NEGR1 PPM1B ANXA7 TP53BP1 USH1G TTC5 HDDC3 UBE2E2 UBA6 WDR44 PLSCR2 UBLCP1 VEGFA ZNF586 LMO4 ATP2C1
Column: NIHMS28099-supplement-11.xls-Sheet1-Unnamed_1
Caption: ccRCCs revealed a signature for both and marked difference between the two (Figure 2a, **Supplemental Table 10a, b**)

Paper: PMC2820242
